Paper: PMC8431424
Gene lists read by software from the paper's tables and supplementary files (Rummagene). Names were converted to human gene symbols, whatever the organism studied; row order is not kept.

Column: cancers-13-04469.nxml--Unnamed_0
Caption: leukocyte cell adhesion molecule (ALCAM, CD166), and chondroitin sulfate proteoglycan 4 (CSPG4) (Figure 2, **Table 1**)  Targets of CAR-T cells in OSHER2GD2B7-H3IL-11RaIGF1RROR1NKG2DEphA2CD166CSPG4
Genes (7): ALCAM, CD276, CSPG4, ERBB2, IGF1R, KLRK1, ROR1
